Paper: PMC12626992
Source: Rummagene, which extracts columns of genes from supplementary tables. Genes are given as human symbols even where the study used another organism, and not in the table's order.

Column: fmicb-16-1699745.nxml-Table_2-No
Genes (5): TNF IL10 IL6 IL1B IL17A
